Source: Rummagene, which extracts columns of genes from supplementary tables. Genes are given as human symbols even where the study used another organism, and not in the table's order.

Genes (9): CD19, ICOS, CD24, CXCR5, CXCR3, CD38, CCR6, CD27, CD4
Column: 12887_2024_Article_4622.nxml-Table_2-Target

Paper: PMC10902953
